Source: Rummagene, which extracts columns of genes from supplementary tables. Genes are given as human symbols even where the study used another organism, and not in the table's order.

Genes (6): RELA, MAPK3, AKT1, MAPK1, PIK3CA, PIK3CB
Column: medi-102-e35248.nxml--Gene
Caption: significant enrichment. The larger the Fold enrichment, the higher the gene enrichment. The top **2**  Top 6 genes on the KEGG pathway enrichmentMAPK1MAPK3RELAAKT1PIK3CAPIK3CB

Paper: PMC10659732
